Gene lists read by software from the paper's tables and supplementary files (Rummagene). Names were converted to human gene symbols, whatever the organism studied; row order is not kept.

Genes (7): ATP7A DPY30 EIF4G2 GOT2 LRP12 NR5A2 SOCS2
Column: 12035_2024_4002_MOESM1_ESM.pdf-14-Unnamed_29

Genes (614): AAK1 AASDHPPT ABCA1 ABI2 ABL2 ACTC1 ADCY1 ADCYAP1R1 ADGRG1 ADGRL4 AEBP2 AJAP1 AK3 AKAP1 AKIRIN2 ANAPC7 ANGPTL5 ANK2 ANKRD13C ANKRD33B ANKRD50 AP1S2 AP2M1 APLP2 APPBP2 AQP1 ARF6 ARHGEF38 ARID4A ARL15 ARMC2 ARNT2 ARX ASCL1 ASF1A ASH1L ASXL3 ATAD1 ATL2 ATP11A ATP2B2 ATP7A ATPAF1 ATPSCKMT ATRX ATXN1 ATXN7 AXL AZIN1 BACH2 BAZ2B BCL2 BMPR1A BNIP5 BNIPL BTBD3 BTG3 C17orf75 C3orf70 C5orf52 C9orf72 CAAP1 CACNA2D1 CACNA2D2 CAND1 CANX CASP3 CBLL1 CBX1 CCDC57 CCT8 CD209 CDC42 CDCA7L CDH20 CDK6 CEBPZOS CEP128 CEP15 CEP19 CEP290 CEP83 CEP85L CHD9 CHFR CILK1 CISD1 CKB CLDND1 CLPX CLXN CMYA5 CNIH1 CNOT4 CNTN1 COL11A1 COLEC10 CPXCR1 CREBRF CREM CSRNP2 CSRNP3 CTDSPL2 CTNNA1 CTNNA3 CUL3 CXADR CXCR4 CXorf38 CYCS CYP4A22 DCAF12 DCBLD2 DCC DCLK1 DCP2 DDIT4 DDX3X DENR DHRS3 DIP2C DIS3 DLG5 DMD DNAH9 DNAJC5 DPY30 DPYSL5 DRAM1 DSC2 DTWD1 DVL1 DYNC1LI2 DYNLL2 EBF1 EDC3 EEA1 EEF1AKMT2 EFCAB14 EIF3M EIF4B EIF4G2 ELAVL2 ELOVL5 EME1 EPM2AIP1 ERBIN ERMN ETS1 FAHD2B FAM117B FAM133B FAM151B FAM222B FAM76B FBN2 FBP1 FBXO28 FCHO2 FGA FKBP14 FLT1 FLT3 FMR1 FOS FOXP1 FOXP2 FPGT FRMD4A FSBP FUT8 FYB1 FZD3 GABBR2 GABRA1 GABRB2 GALNT3 GAS2 GBP5 GDE1 GDF10 GFOD1 GFRA1 GLI2 GMNC GNB1 GOLGA6C GOLGA6L4 GOLGA6L9 GOLGA8B GOLGA8H GOLGA8J GOLGA8K GOLGA8M GOLGA8N GOLGA8O GOLGA8R GOT2 GPD1L GPM6A GPR37 GPRIN3 GPSM2 GRM1 GRSF1 GTF2E2 GULP1 GYPE H2AZ2 HARS2 HDAC2 HDX HEG1 HIPK1 HIPK2 HIVEP3 HM13 HNRNPU HOXA13 HOXA9 HOXB2 HOXD10 HRNR HSF5 HTR7 IGF1R IGFBP5 INO80D IQCJ-SCHIP1 ITGA3 ITGB8 JAKMIP2 JUN KAT6A KBTBD2 KBTBD8 KCNA5 KCND2 KCNQ5 KCTD12 KCTD15 KDM7A KIAA0319 KIAA1549 KICS2 KIF13A KIF1B KIF3A KLC2 KLHL23 KLHL28 KMT5B KPNA4 LAPTM4B LCOR LDB2 LDHB LHX1 LLGL1 LMO4 LPAR4 LRCH2 LRFN5 LRP12 LRP2 LRPPRC LRRN3 LSM1 LY9 LYPLA1 LYSMD3 MACC1 MAD2L1 MAEA MAP2 MAP3K7 MAP9 MAPK8 MAPK9 MAST4 MBNL3 MCHR2 MCL1 MCMBP MDGA2 MED4 MEF2A MEIS2 MEX3A MEX3B MFAP3L MGAT4A MICAL2 MIER3 MLIP MLLT10 MMAA MMUT MNT MOB1B MORN4 MREG MRPL42 MRPL50 MSL3 MYBL1 MYCBP MYOCD NAA50 NANOGNB NANOS1 NAPB NAPG NDFIP1 NDRG2 NDRG4 NDUFB5 NECTIN3 NEDD4L NEXMIF NOL7 NOTCH1 NPPA NPTX1 NR5A2 NRK NSMCE3 NUBP2 NUFIP2 OGA ORAI3 OSCAR OSR2 OTUD1 P2RY12 PAFAH1B1 PAK2 PARD3B PCDH10 PCDH11X PCDH11Y PCDH7 PCDHB14 PCDHGA1 PCDHGA10 PCDHGA11 PCDHGA12 PCDHGA2 PCDHGA3 PCDHGA4 PCDHGA5 PCDHGA6 PCDHGA7 PCDHGA8 PCDHGA9 PCDHGB1 PCDHGB2 PCDHGB3 PCDHGB4 PCDHGB5 PCDHGB6 PCDHGB7 PCDHGC3 PCDHGC4 PCDHGC5 PCF11 PCSK5 PDE3A PDE4A PDE4D PDPR PEAK1 PEX1 PFKFB2 PFN2 PGAM1 PGAP1 PGR PHF24 PHF6 PHKA1 PIAS2 PIEZO1 PLCB1 PLCG2 PLXNC1 PMP22 PMS2 PPARGC1B PPAT PPEF2 PPM1L PPP1R1C PPP2CA PPP2R1B PPP2R3A PPP2R5C PRDM10 PRDM16 PRKAA1 PRKACB PRKAR2A PRKD3 PROSER1 PRP4K PRR23B PRRG1 PRTG PSMA5 PSMD12 PSME4 PSPH PTAR1 PTK2 PTPN4 PTPRD PTPRJ PTPRS PTPRU PURA PURB PWWP3B PXYLP1 QKI QTGAL RAD54B RAP2C RASA3 RASGEF1B RASGRF1 RASSF3 RBMS3 REM1 RFX7 RHD RICTOR RIPOR2 RNASE11 RNF11 RNF13 RNF2 RO60 ROBO2 ROCK1 ROCK2 RP2 RPL22L1 RPRD1A RREB1 RSBN1L RTF1 RUFY3 RUNX1 SC5D SCAPER SCHIP1 SCN3A SDAD1 SDR16C5 SEC63 SGCZ SGIP1 SHC1 SHC3 SHOX SIK2 SLAIN2 SLC1A2 SLC25A21 SLC25A3 SLC25A4 SLC35F5 SLC9A2 SLITRK4 SMAD2 SMAD9 SMARCA4 SMOX SNTB1 SNX20 SOCS2 SOD1 SORL1 SPICE1 SPOCK1 SPTBN1 SRPK1 SRSF1 SRSF4 SSX2IP ST7L STEAP2 STK24 STK4 STX16 STXBP5L SYT14 TAF5L TAOK1 TAP2 TBX1 TCEANC TCF12 TEDC2 TEK TENT4B TET2 TET3 TEX2 TFEC TGIF1 THAP2 THBD THBS1 TIA1 TMCC1 TMCC3 TMED7 TMEM123 TMEM132D TMEM170B TMEM33 TMEM68 TMEM69 TMF1 TMLHE TMPO TMTC1 TMX4 TNFSF10 TNIK TNPO1 TOLLIP TOP1 TOP2A TP53BP2 TP63 TPD52 TRAF3 TRAK1 TRIM24 TRIM37 TRIM71 TRIM9 TRIQK TRMT10C TSHZ2 TSLIG2 TSPAN14 TSPAN3 TSPAN5 TSPYL1 TXLNG U2SURP UBE2D1 UBE2E3 UBE2F UBE3A UBR1 UBR3 UBR7 UGT2A3 UHMK1 URI1 USP49 USP6NL VPS54 WASHC4 WASL WDR26 WDR33 WDR47 WDR93 WNK3 WTAP XIRP1 XRN1 YTHDF1 YWHAG YWHAQ ZBTB20 ZBTB34 ZBTB38 ZDBF2 ZEB1 ZEB2 ZFAND3 ZFP90 ZNF107 ZNF160 ZNF177 ZNF181 ZNF280B ZNF302 ZNF346 ZNF367 ZNF430 ZNF507 ZNF518B ZNF559-ZNF177 ZNF560 ZNF570 ZNF572 ZNF630 ZNF664 ZNF677 ZNF678 ZNF704 ZNF714 ZNF792 ZNF844 ZNF99 ZRANB2 ZSCAN26
Column: 12035_2024_4002_MOESM4_ESM.xlsx-Sheet1-Supplementary_table_3_The_prediction_of_mRNAs_bind_to_has-miR-139-5p

Genes (424): AAK1 ADCYAP1R1 ADGRG1 AEBP2 AFF3 AGO2 AGO3 AGPS AJAP1 AKIRIN2 ANK1 ANK2 ANKRD13C ANKRD50 ANOS1 AP1S2 AP3M1 APLP2 ARF6 ARHGEF38 ARID4A ARL15 ARRDC3 ARX ASF1A ASH1L ASXL3 ATAD1 ATG4D ATL2 ATP11A ATP2B2 ATP5MC3 ATP7A ATRX ATXN1 ATXN1L AZIN1 B3GAT2 BAZ2A BAZ2B BBC3 BBX BICD2 BLOC1S5 BMPR1A CACNA2D1 CACNA2D2 CADM1 CAMK2D CAND1 CANX CBFA2T2 CCND2 CCT5 CDH20 CDH8 CDK6 CDS2 CECR2 CHD7 CHD9 CILK1 CKB CLYBL CNIH1 CNOT1 CSNK1G1 CSRNP2 CSRNP3 CTDSPL2 CTNNB1 CTTNBP2NL CUL3 CYRIB DAB1 DCAF12 DCBLD2 DCC DDIT4 DDX3X DENR DHX15 DIP2C DMD DNAAF9 DNAJC5 DNM3 DPP6 DPY19L1 DPY30 DPYSL5 DTX3 DUSP19 DVL1 DYNLL2 EBF1 ECE1 EDC3 EIF1 EIF4B EIF4G2 ELAVL2 ELOC ELOVL5 ELP4 EMP2 EMX1 ENAH ERN1 ESRRG ETS1 EYA3 EYA4 FAM110B FAM168A FAM76B FAT3 FBN2 FBXL16 FBXL7 FBXO28 FMR1 FOS FOXO1 FOXP1 FOXP2 FRMD4A FUBP3 FYB1 FZD3 GABBR2 GABRA1 GABRA3 GABRB1 GALNT13 GALNT3 GALNT7 GDE1 GDF10 GDI2 GJA9 GLCCI1 GLG1 GLI2 GNAL GNB1 GOT2 GPR37 GRIN2A GRM1 GTF2A1 H2AZ2 HCN1 HCN4 HDGF HDX HEG1 HIPK1 HIVEP3 HMGCR HNRNPF HNRNPU HOMER1 HOXA9 HOXB2 HOXD12 HS2ST1 HTR7 IDE IGF1R IGFBP5 INO80D IQCJ-SCHIP1 IRAG1 ITGB8 JAKMIP2 JDP2 JUN KAT6A KAT6B KBTBD2 KBTBD8 KCNB1 KCND3 KCTD12 KCTD15 KCTD16 KDM3B KDM6B KDM7A KIAA1549 KIF13A KIF26B KIF3A KIF5C KLC2 KLF7 KLHL23 KLHL28 KMT2D KMT5A KPNA4 KTN1 LANCL3 LARP4B LCOR LHX1 LLGL1 LMO4 LONRF3 LRCH2 LRFN5 LRP12 LRRN3 LSAMP MAP2 MAPK8 MBD1 MBNL1 MCFD2 MDGA2 MEIS2 MEX3A MEX3B MFSD6 MGA MGAT4A MIDN MIER3 MLLT10 MNT MORN4 MPND MRPS25 MSH6 MTMR2 MYBL1 MYCBP MYLK MYOCD NCOA2 NDRG2 NDRG4 NECTIN3 NEGR1 NEXMIF NFAT5 NFIA NFIB NME7 NOL7 NOTCH1 NPTX1 NR5A2 NRK NUFIP2 NXPH1 NYAP2 OTUD7B PAK5 PAX2 PBXIP1 PCDH10 PCDH9 PCF11 PCSK5 PDE3A PDE4A PDE4D PFDN6 PGGT1B PGM2L1 PHF6 PIEZO1 PITPNA PLXNC1 PMP22 PPARGC1A PPARGC1B PPP2CA PRDM10 PRDM15 PRDM16 PRKAR2A PRKCA PRKD3 PROSER1 PRP4K PSME4 PSPH PTAR1 PTPN4 PTPRD PTPRF PTPRJ PTPRS PTPRU PURA PURB QKI RAB18 RAP1B RASGEF1B RASGRF1 RBFOX2 RBMS3 REV1 RFX7 RLIM RNF11 ROCK1 ROCK2 RORB RSBN1L RTF1 RUNX1 SCAPER SCHIP1 SCN1A SCN3A SCN4B SESN3 SHC3 SHROOM4 SIAE SIK2 SLC23A2 SLC24A4 SLC25A16 SLC25A3 SLITRK4 SMARCA4 SOCS2 SOCS7 SOX1 SOX5 SPCS3 SPOCK1 SPRED1 SRSF1 SRSF10 SRSF4 SSPN SSX2IP ST8SIA3 STK24 STRBP STT3B STX7 STXBP5L SV2A SYT14 TAF13 TAOK1 TBX1 TCF12 TCF3 TCF4 TENT2 TET2 TET3 TFEC TGIF1 THBS1 TIA1 TM9SF4 TMCC1 TMED10 TMED7 TMEM107 TMEM132D TMEM135 TMEM200C TMF1 TMPO TNIK TNPO1 TNR TOP1 TOX TPD52 TPM3 TRAF3 TRIM71 TSC22D2 TSPAN14 TSPAN3 TSPAN5 TXLNG U2SURP UBE2E3 UBE2F UBE2N UBR3 UHMK1 USP13 USP24 USP49 USP6NL VPS54 WASHC4 WDR26 WDR47 XPO4 YAF2 YWHAG YWHAQ ZBTB10 ZBTB20 ZBTB34 ZC3H12A ZC3H6 ZEB1 ZFAND3 ZFX ZIC1 ZNF367 ZNF385D ZNF470 ZNF532 ZNF638 ZNF770 ZNF804B
Column: 12035_2024_4002_MOESM4_ESM.xlsx-Sheet1-Unnamed_1

Genes (220): AAK1 ADGRG1 ADGRL4 AEBP2 AFF3 AJAP1 AKIRIN2 ANK2 ANKRD50 AP1S2 AP3M1 APLP2 ARF6 ARL15 ARX ASF1A ASH1L ATG4D ATL2 ATP2B4 ATP5MC3 ATP7A ATRX ATXN1 AZIN1 BAZ2B BCL2 BMPR1A BTBD3 BTG3 CAMK2D CAND1 CBLL1 CCT5 CDH20 CDK6 CHD7 CHD9 CNIH1 CSNK1G1 CSRNP2 CTDSPL2 CXCR4 DCBLD2 DCC DDIT4 DDX3X DENR DIP2C DMD DNAJC5 DPY30 EBF1 EIF4G2 ELAVL2 ELOVL5 ENAH ETS1 EYA4 FAM76B FBN2 FMR1 FOS FOXO1 FOXP1 FOXP2 FZD3 GABBR2 GABRA1 GALNT3 GALNT7 GDE1 GDF10 GLI2 GNB1 GOT2 GPD1L GPR37 H2AZ2 HCN1 HDX HEG1 HIPK1 HIPK2 HMGCR HNRNPF HNRNPU HOXA9 HOXB2 HS2ST1 HTR7 ITGB8 JUN KAT6A KBTBD2 KBTBD8 KDM3B KDM6B KDM7A KIF13A KIF3A KLHL23 KLHL28 KPNA4 LCOR LMO4 LRCH2 LRFN5 LRP12 MAP2 MARCHF7 MBNL1 MDGA2 MEIS2 MFSD6 MGAT4A MIER3 MNT MOB1B MORN4 MYBL1 MYCBP NAA50 NDRG2 NDRG4 NFAT5 NFIB NME7 NPTX1 NR5A2 NRK NUFIP2 PAK5 PBXIP1 PCDH10 PCDH7 PDE3A PDE4A PDE4D PFDN6 PGGT1B PHF6 PIEZO1 PMP22 PPARGC1B PPP2CA PRDM16 PRKCA PRKD3 PROSER1 PRP4K PSME4 PSPH PTAR1 PTPRU PURB QKI RAP1B RASGRF1 REV1 RFX7 RLIM RNF11 RNF2 ROCK1 ROCK2 RSBN1L RTF1 SCAPER SCHIP1 SCN1A SCN3A SEPTIN11 SLC25A3 SLITRK4 SOCS2 SOX5 SPOCK1 SRSF4 SSX2IP SYT14 TAOK1 TBX1 TCF12 TCF7L2 TENT2 TET2 TET3 TFEC TGIF1 THBS1 TIA1 TMCC1 TMED10 TMED7 TMEM132D TMF1 TMPO TNPO1 TOP1 TOX TPD52 TSPAN3 TXLNG UBE2D1 UBE2F UBR3 UHMK1 USP24 USP6NL WASHC4 WDR47 WTAP YWHAG YWHAQ ZBTB10 ZBTB34 ZEB1 ZEB2 ZFAND3
Column: 12035_2024_4002_MOESM4_ESM.xlsx-Sheet1-Unnamed_2

Genes (174): ACADM ACVR2B ADCYAP1R1 ADD2 ADGRG1 AJAP1 AKT3 ARID2 ATL2 ATP6V0A2 ATP7A B3GAT2 BBC3 BLOC1S5 BMP6 BMPR1A C9orf72 CCDC141 CCT5 CDCA3 CDH18 CEBPZOS CECR2 CEP85L CFAP47 CHRDL1 CHST11 CLIC4 CNTN1 COL11A1 CREBRF CTNNA3 DCAF12 DCBLD2 DDIT4 DDX52 DDX6 DEPP1 DFFA DPY30 DRC5 DSN1 DUS4L EAF1 EBF1 EEF1AKMT2 EIF4G2 FAM110B FAM9C FCHO2 FMR1 GABBR2 GABRA3 GABRB2 GDAP2 GDE1 GDF10 GGCX GLCCI1 GMPS GOT2 GPR63 GULP1 H2BC15 HEG1 HIVEP3 HOXA10 IL17RE INO80C IRF2BPL IRX2 ITGA3 KAT6B KIAA1549 KIF3A KLHL2 LRCH2 LRP12 LSAMP LYPLAL1 LYSMD3 MAGEF1 MAGI1 MBNL1 MBNL2 MEF2C MEMO1 MGA MLLT10 MMP8 MRPS25 MTF2 MTUS1 NAA25 NBPF14 NDFIP1 NDRG4 NEDD4L NEU1 NHLRC2 NLRP10 NPR3 NR5A2 NRCAM NRK NT5C3A NUDT4 OGA OSR2 PCDH10 PCDH7 PCGF5 PDIK1L PGM2L1 PHKA1 PIEZO1 PNN POF1B PPARGC1A PPP2CA PRDM10 PRDM16 PRRG1 PSG1 PTBP2 PTPRU RAF1 RC3H2 RELL1 ROCK2 SCHIP1 SHC1 SIK2 SLC25A37 SMARCA4 SMNDC1 SNTB1 SOCS2 ST6GALNAC3 STARD4 STX7 STXBP5L SVIP SYNDIG1L SYT14 TAOK1 TECRL TET3 TGIF1 TM2D1 TMEM123 TMEM135 TMEM69 TRMT10C UBE2D1 UBR1 UBR3 WASL WDR7 XCR1 XIRP2 XPO1 YTHDF3 ZBTB34 ZNF107 ZNF134 ZNF148 ZNF160 ZNF177 ZNF638 ZNF677 ZNF704 ZNF93 ZRANB2
Column: 12035_2024_4002_MOESM4_ESM.xlsx-Sheet1-Unnamed_3

Paper: PMC11338982
